Paper: PMC4192668
Gene lists read by software from the paper's tables and supplementary files (Rummagene). Names were converted to human gene symbols, whatever the organism studied; row order is not kept.

Column: biomolecules-04-00678.nxml--Repair_Protein_Affected_by_Metal_s
Caption: addition to NEILs, metal ions also inhibit other components of the DNA repair machinery (**Table 2**)  Key genome repair enzymes affected by metals. Transition and heavy metals have been shown to inhibit the repair activities of key proteins involved in the BER, single-strand break repair (SSBR) and DSBR pathwaysNEIL1NEIL2APE1PNKPFEN-1LigIIIMPG
Genes (6): NEIL2, PNKP, FEN1, NEIL1, MPG, APEX1
